Source: Rummagene, which extracts columns of genes from supplementary tables. Genes are given as human symbols even where the study used another organism, and not in the table's order.

Genes (2473): JAG1, ID1, MASP1, RRAS2, NF2, RFTN1, POLE4, CPPED1, NAGK, MATN2, CDC42EP4, ANXA4, CCNC, LOXL1, TTC39C, SMG9, MYOF, SATB1, AGO2, OSBPL8, ACKR2, GGH, PCBD1, CCND1, ACOT4, RNF144A, TRIM22, TEDC1, CD55, FRZB, FAM241A, TRIB1, HMGCS1, DYNLT3, PALLD, ISLR, CCDC107, FRMD4B, PTH1R, PID1, TMEM86A, SAYSD1, CENPC, SPECC1, RIPOR2, HRH1, GRPEL2, MOCS2, DNAH5, PTGFR, ACOT9, MAOB, FGF16, ITGA7, ADIRF, SCIN, MYLK, TMEM132C, SET, ELL2, KCNJ5, RARG, EVI5, PPP2R1B, MAFK, CTSL, STK17A, SMIM14, IMPA2, NTN1, NPM1, ADH1C, RHOG, CCDC90B, CALU, SLC38A2, TUBA1B, MRPL17, DIAPH1, TFG, LEPR, P4HB, TIPARP, PEX19, PPIF, ASIP, LRRN4CL, LPL, EIF2D, SCN1B, TWIST1, PSMD4, EMP1, PEAR1, RNF114, KIAA1671, MRPL14, RAPGEF4, ANXA2, HSPA12B, CYRIA, APOO, FUNDC2, SEMA4A, TBX3, CCNG1, EBF2, MIEN1, ARMC2, HNMT, OTUD1, H3-3B, RPN1, OAT, RNF125, HLA-DRB1, MBD2, TMED5, TRIOBP, ZYX, PLXNC1, ZSWIM7, IRF2BP2, RPS27A, COX14, HSD3B7, NEGR1, ZNF385B, OSER1, PCDH18, CSGALNACT1, CIB2, GOLGA8B, IGF1, PSMG1, OSBPL1A, LTBP4, ABCA9, ADGRD1, SLITRK2, COL1A2, GJA1, DUOX2, SLC25A12, CSNK1G3, ERF, GCH1, NID2, SPPL2A, AVPI1, MBD3, ZFHX3, ADAMTSL4, ZC3H12A, WNT2, FBN1, SPRYD3, ICAM1, EVA1B, SH3GLB2, HYI, ZFP36L2, RPS23, HSPA8, BMPR1A, PCBP2, PRDX6, YPEL3, CMKLR2, THBS3, ADAMTSL1, TIAM1, CAPZB, SERF2, CNTN3, PXN, PABPC1, TMTC2, DCN, MOB3B, C8orf88, AGTR1, PI16, SRGAP2, ZNF521, ATP8B4, TSPOAP1, CSRP1, ARHGEF3, KPNA5, TUBB2A, IRF1, SPSB4, PRSS23, ELOB, FMOD, SVBP, ANKRD6, PTEN, RDH14, RPS11, PIEZO2, YWHAZ, PLEKHH2, USP54, TENT4B, BAG3, ADK, PTGIS, MLKL, TTLL7, TRIM16, ZNF668, ANXA3, CYB5A, RPL3, IER2, DDAH2, PTPRF, TLE2, RND3, LRRC69, FKBP2, PRKDC, RPN2, ABRACL, ABI1, SOD2, THRA, NRP2, STK32A, MLF1, ZNF106, MEIS1, SMIM26, HTR2A, AUP1, NFIL3, CFAP418, HSPG2, IFI16, SMAD9, LAMTOR5, CADM3, MITF, DPH3, GULP1, CALD1, RASL11A, GSN, IFNAR1, SIMC1, ECM1, UPF2, FBXW5, LDLR, DDX21, LGALS3, FN1, AMMECR1, TNS2, FBXL5, HSPB1, ANOS1, PPDPFL, KDELR2, PDIA6, SEPTIN11, FERMT2, TENT5A, RECQL, PIK3R1, SULT1A1, EDNRB, GYPC, FKBP9, UGDH, SYCE1L, TIFA, TSPAN18, TMEM119, ZNF358, CCL26, SEPTIN9, CORO1B, EIF3G, HLA-DRA, C1GALT1C1, ANXA1, CAPN1, LIG1, FAM13A, DMC1, PLA2G7, RAB5IF, ANGPTL5, CNNM2, PKDCC, LOXL2, ADGRG6, MT1E, ACSL5, PIGBOS1, PLEKHG2, RSPO3, CRISPLD2, TGOLN2, PGRMC2, SEC11C, MAP3K5, LAG3, VKORC1, TRABD2B, UQCRH, DAPK2, BOC, ARHGAP44, NT5E, NXT1, NCALD, RPS26, EDEM2, MAP4K4, TMEM100, AMD1, EIF2S3, IFNGR1, MYL6B, AKR1C1, IFITM1, RBPMS, GAK, ANKRD36, NUCB2, CD40, DBN1, PRKG1, GPRC5A, PFKP, COL14A1, NAB2, RGS2, PHLDA3, SPARC, WDR18, PRG4, RASSF2, PLXNA2, SLC17A5, SLC25A6, NHSL1, NDUFA13, HMCN1, RCAN3, BRD7, CITED4, ZDHHC9, UGP2, HERC3, FBLN1, ABHD5, TLE1, PHPT1, CDC50B, TMEM273, SEPTIN4, MYCBP2, SH3KBP1, PTH2R, CCNB1IP1, SF3B6, LAMA2, SLC16A12, MMP23B, IFI6, CCNG2, SPSB1, KCNE4, PTPRZ1, PSENEN, REEP5, CLDN23, GADD45A, PPM1B, TPD52L2, EFHD1, CD74, ZBTB16, COL4A1, HLA-A, TANGO2, ASAP3, ATP6V1B2, KIFC3, VASH1, RAB2A, BMP2, AFAP1L2, PDE1C, COCH, CD276, GABBR1, PDE1B, FGF7, HVCN1, TMEM106C, FOXC1, SLC6A15, INTS6, ARL4C, CRYBG3, CDKN2B, ANGPTL4, STEAP2, TBX15, FLNA, FSTL3, KCNK1, SORBS2, ASAH1, BST2, PRNP, RHOJ, RNF13, FABP4, AGPAT2, RHOD, TTC3, CPQ, SH3D19, TRIM8, ALPK2, RPL13A, SRSF5, TMEM160, CPT1A, CARMIL1, METTL22, LETMD1, RPL28, EFEMP1, ITGA11, NPAT, NUCLEOLIN, PPTC7, OPTN, HIVEP1, TPM1, VCL, ZEB1, GPSM2, ARL6IP5, SELENOS, S100A6, PPP1R10, FZD1, ZNRF1, HRCT1, RNF103, STON1, SRRM3, AUTS2, OSTC, PEX2, SLC1A3, CD58, METRNL, OMD, FXYD5, RNF5, ZNF703, METTL27, MKNK2, VCAN, SCCPDH, ACTB, PDCD1LG2, ADH1B, GALNT17, DSTN, CNTFR, NIN, ZNF704, RPS3, PKIG, NFIA, NAALADL1, EPAS1, PALM, KCTD12, CAMK2N1, MOB4, ISM1, MPC1, ZNF331, BMP8B, TNFSF13B, ATE1, VSIG10, DHCR24, BTG1, FAT1, SUMO2, SRPK1, ILK, GOLGA8A, VSIR, SH3PXD2B, REX1BD, RGS3, MAP1LC3A, FAAP20, PLPP3, GLUD1, PKD2, NFIB, BMP4, ARID5A, RBP5, ARPC5, MYL12A, PAPSS1, SLC4A1AP, RPS7, EPDR1, SLC9A9, COPRS, EIF2AK4, CAP2, LEPROT, FAM43B, C1GALT1, UBE2D4, PTGER3, NUDT4, LRFN5, SSC5D, FAHD2B, PICALM, HSP90AB1, SNED1, PTN, CTTNBP2NL, C11orf96, TSPAN15, ZRANB2, GAS7, MRPS6, LRRC3, NEXN, AIFM2, CSTA, PDK3, LRP1B, CHPF2, FBXO17, RPS24, AHR, NOVA2, POFUT4, DGKH, ISYNA1, ICMT, C6orf132, SNTA1, DCAF16, TANK, NOP10, CITED2, HTRA1, DPYD, COX6A1, NHSL2, RHOA, AHCYL1, ADM, ATOX1, LMO3, SUPT3H, TUBB, VPS4B, ZFP36L1, FAXDC2, KNOP1, PLCB1, TSHZ2, RPL35, SPART, OGG1, PSMD1, CTSC, CCDC71L, IPO11, MAP7D3, DOCK5, TNFAIP2, TAGLN2, EXT1, TXLNG, ORAI3, FAM76A, F3, FAM227A, SFRP2, GSKIP, SERAC1, ASXL1, MRC2, BHMT2, SEM1, FMO2, PQBP1, NCEH1, DYNC1H1, FBLIM1, U2SURP, AAMDC, ACSL1, SFT2D2, RFK, PLP2, GOLIM4, NMUR1, N4BP2L2, ABLIM1, NIPAL2, TCF7L1, TARBP1, MED10, SLCO3A1, CTSA, C1QTNF1, PCSK6, AP1S2, SAT2, DYNLRB1, SLC38A4, LAPTM4A, SLC19A2, CLSTN3, LTBP1, CAV2, IGFBP3, FKBP1A, SETBP1, PPP1R14B, SLC43A3, SGMS2, PLA2G2A, TOMM7, VASN, NNMT, SPA17, ACE, SELENOM, HACD4, HDAC1, FMNL1, TUBA1C, TAFA5, FUOM, DCXR, MORF4L1, IL20RB, CFAP251, CFB, HLA-DRB5, ETV5, SNAPC4, MYL3, FAM13C, PPP1R15A, JUNB, MCOLN3, CRYL1, CFL1, C15orf61, TPPP3, ABL2, SPRY4, NUCKS1, ADAMTS4, RABGGTB, RANBP3L, ROBO3, EBP, CARHSP1, TMEM45A, PENK, TYMP, NRBF2, FAM133A, RPS8, ARHGAP28, DNAJC17, NRIP1, PCYOX1, CDADC1, PNN, LYSMD2, ARHGEF26, CD164, DLL1, GRK5, SLITRK4, YRDC, INAFM1, NKRF, RFX1, TXN, CRTAP, SNX21, ALDH1L2, ABI3BP, BIN1, ISOC2, MZT2A, NABP1, DNAAF4, TUB, KLF5, SMDT1, PLCD3, EZH1, CPNE3, AKAP12, HELLS, CIRBP, SOCS2, PAPPA, MLXIPL, ARHGDIB, CIAPIN1, ABCA8, STAU2, ACOT13, TBC1D12, AGTRAP, TEAD3, FBL, RIN2, RPL31, SH2D1A, PSMB3, LARP6, SEC61A2, RPL29, DOK1, BLOC1S1, FAM32A, MIF, SMIM1, A1BG, GNG5, CMTM3, PLCL1, MGST1, PGK1, YIF1A, PTGES2, CALHM2, APCDD1L, LTBP2, TRIO, LRRC8C, TMSB4X, TNFRSF12A, FST, WNT4, PGRMC1, NAT1, SEMA5A, RPL11, ADAMTS1, FAM180B, NTRK2, ASAP1, PEG10, TRMT9B, PPP1R1A, PTPRA, KCND2, NUDT22, JCHAIN, GASK1B, HLA-DPB1, C1QTNF3, SLPI, NRP1, SPAG17, TAX1BP3, LMCD1, FKBP5, FZD4, JUP, TNFRSF11B, BCL6, HLA-E, DBI, GLIPR1, MOSMO, EML1, APBB1IP, YBX1, TMEM108, PROSER3, S100A16, CD59, EEF1B2, IQSEC1, DOP1B, SRGN, CCBE1, PDGFRA, KCTD1, MYL9, UCHL3, NUAK1, PHLDA2, TTPAL, CNTN4, FBLN5, FOXO3, VIT, XPNPEP2, GCSH, PRR12, TNS1, SRI, NECAB1, RPSA, TMX1, COBLL1, EMC7, C1orf174, LRRC8B, FOXN3, DISP1, PRICKLE1, CCT6A, PDPN, RPL7A, SERTM1, ADGRG2, DSTYK, GUCY1A2, FHL1, CLXN, ITPKC, GSTM2, IL6, GALT, NEIL1, CNBP, JUND, YWHAH, LPCAT2, TCF7L2, APOL4, ARHGAP20, C2, OLFM2, HOXC5, SLC2A3, CYB561, WTAP, PDK1, PDLIM7, FAU, LSM1, ACOT7, CDK2, RPL23, EMC8, RCL1, MAPK8IP1, HIGD1A, LHFPL6, C1RL, MPZL1, RAB23, RASD1, SYNPO2, TMEM201, NANS, RHOBTB3, KLF15, ZNF706, CKS1B, IFI27, LRRC75A, DYNLL1, CAT, HOXB7, SVIP, RPLP1, SELENOP, TRIL, GLT8D2, RPL21, EDF1, LOX, PACSIN3, LGALS1, PRCP, SNRNP25, SEPTIN2, COMT, SWAP70, GEM, PLXDC2, INSR, SPATC1L, RPL41, HDLBP, PCF11, CP, RAB32, POLR2I, CAMK2D, SAV1, DSE, SUMF1, IFITM2, PRDM6, PLA2R1, DEPP1, CEP68, BMP1, CHST15, TMEM71, CPM, S100A11, GGT1, SCN7A, CCDC102B, SSBP3, TM2D2, EIF4EBP2, ADRA2A, VIPR2, IHO1, SPATA6, TMEM161B, DIAPH2, PRAF2, GDF10, NPTN, CLCN4, RAB7B, LRRC58, CDC123, TNFSF4, SIRT1, CLEC11A, EPS8, SAMHD1, TRIM24, CABIN1, NEDD9, COX6C, C21orf91, CCNI, ALDH6A1, RRBP1, COL12A1, CMIP, RPL12, SRSF7, ANXA7, PCBP1, METTL21A, SOBP, BEND6, ALDH2, PFKFB3, SSR4, PDE10A, FHOD3, SAT1, CXXC5, PRKRA, GPR153, PAWR, TLCD2, EBF3, DDR2, ETV1, ATP13A3, PEBP1, EXPH5, CD81, GNG7, ARHGAP18, C12orf75, PIM1, TES, SREBF1, PPP1CB, PLSCR1, ERRFI1, ALKAL2, POLR3G, TMEM38A, PIP4P2, BTF3, HSD17B7, CNOT12, IL11RA, RETREG1, MTHFD1L, B3GALT6, EFNA5, FHL2, SIRT2, AMPH, SLC44A2, ASPN, BCLAF1, TATDN2, SULT1A2, CLYBL, AJAP1, LINGO1, LGI1, MAML2, LIMS2, BANP, PON3, HPSE, MXRA5, GLIPR2, ERBB3, NMB, AP3D1, KLF12, ANKDD1A, ANKRD35, TMEM35A, GPRC5B, THBD, ZBTB21, IGSF10, CHMP3, RGCC, ID2, TNFRSF21, LAPTM4B, ARHGEF6, ITGA9, TRERF1, TMEM150C, GAS6, ADI1, HM13, MTARC2, TMEM121, PDGFC, NFKBIA, LIMA1, CTSB, PYGL, CTSH, RNF24, C5orf58, ETFB, PPP1R12B, CYP27C1, ANKRD28, CBX7, YBX3, NOVA1, MXI1, P4HA2, CDKN1A, CSRP2, SEMA3C, PRICKLE2, UBC, C16orf89, CERCAM, SRGAP2B, SYDE2, INMT, CLDN11, IFFO1, SPAG7, CTTNBP2, THNSL2, SLC9B2, MBNL1, TMEM205, TBL1XR1, TNFSF10, C17orf58, ITPR3, LAMA5, RNF217, PCDHB9, ACTR3, POLR2A, SNAPC2, PDLIM2, NECAB2, OLFML3, PSMD2, UQCRFS1, MGP, TRAPPC2, CREG1, ARHGEF17, MBP, CD68, CCNL1, KRTAP13-4, PLXDC1, N4BP2L1, KLF6, ITGB5, RAI2, MET, PDZRN3, IPMK, STXBP6, PREX2, ISG15, ALCAM, RXRA, ZNF385A, MXD1, NAALAD2, HEBP2, RPS15A, OSR2, DLC1, SLIT3, RPS4X, SFRP4, GARS1, PLBD1, NAP1L3, ADAMTS5, RPL17, ESYT2, CPE, FRMD4A, PPP1R15B, PLEKHG4, STIM1, SLC31A2, ASAP2, DCBLD2, ADAM15, CCN2, STAT3, KREMEN1, APOL2, UCP2, KCTD3, ABCA6, PDGFA, CAST, SMARCE1, MAN2A2, LMAN2, ABCB11, SRSF3, H1-10, TUBB2B, ADCYAP1R1, MTURN, PDZRN4, ADAMTSL3, RSL1D1, CAPN6, TPM2, LAMB1, RTL8A, B4GALT5, BNIP3, C1QTNF4, ATP5MC2, NTN4, MPP7, FMO3, RBIS, FOXN2, COPS4, AGAP1, EMP3, CNTN1, BMI1, LAMA4, PPIC, AFF3, TNMD, CD70, NHLRC3, FLNC, MYORG, ATG14, CLSTN2, KCNA2, RIPOR3, ACVR1B, RAB10, CCDC6, CYGB, DKK3, ZNF217, RPL10, ARL3, RGMA, CHST7, ABHD14B, S1PR3, FSTL1, LGR4, LONRF2, SLC37A3, FAP, PLIN2, FAM114A1, TUBB6, COL8A2, HMX1, CAPN2, IL4R, KRT10, TMOD3, FABP5, PRKD3, NBL1, PLXNA4, GRINA, IL32, NPR1, ADAMTS16, SDK1, GTPBP10, CDC42EP1, CLTC, RHPN2, CD109, NME1, GPR146, SCARA5, ADAMTS6, NSRP1, ZNF33B, PTGDR, SLC4A4, KIRREL1, ID4, PLPP1, OGFRL1, AXL, ECM2, POLR3D, ZC3H12C, SMCO4, LIFR, RHOC, ELAPOR2, GPX3, RPL6, TMEM64, GPAT4, DAAM1, C14orf132, ZMAT2, S100A4, KDM5C, JDP2, C1S, DNAJA1, TRABD2A, B2M, CAVIN3, CAV1, CD34, APOC1, PDK4, ADGRE5, CTDSPL, RASL12, RPL35A, GLIS3, INHBA, HERC4, KRAS, SIGIRR, NDUFB1, IRF2BPL, GPC3, SOD3, PTGDS, CCDC170, AFMID, SETD7, TFDP2, RPL23A, RERG, ARHGAP26, MT1X, ANTXR1, CALR, PAK2, NOG, APMAP, ZMIZ1, HNRNPD, SRRM2, CXCL14, AOC3, PCNX2, SLC16A1, HES1, GOLGA3, WSCD2, TMED9, PYCR1, NHERF2, RPLP0, SNRPA, ZNF451, PRELP, LGALSL, CRLF1, CCL2, GNB2, RGS16, NOP53, RCAN1, BHLHE22, SELENBP1, SYNE3, C14orf119, SCD5, MAP3K20, FABP3, PDE4B, TMEM221, GASK1A, PRXL2A, PHIP, GHR, CLU, DDX3X, PBDC1, AZI2, TOP2B, KRT222, DYRK3, CLEC3B, NR2F2, DPT, PPP1R3C, SLC2A4RG, ARPC1B, ARL2, WNT5B, NOP58, BCHE, RNLS, ADD1, SYNM, LDB2, EPHX2, PPP4R1, IER5, KANK1, EPN2, TSPYL2, DAB2, RELL1, CDK6, LRRC75B, MAP4, CTNNA1, ABCD1, SPTLC3, EGR2, COX7A2L, ARHGEF25, SIGMAR1, TEK, SGMS1, PXYLP1, ZFPL1, APOL6, WNT10B, HIVEP3, VEGFC, F10, MAP2K2, IER5L, CYP4B1, TTYH2, PAFAH2, STK17B, RAP1B, NANOS1, OLFML2A, HLA-B, MYADM, A2M, MAP1LC3B, MARCKSL1, RACK1, STK35, RBM17, PAMR1, NTM, NR2F1, BHLHE40, PRADC1, CIDEC, SHKBP1, RNF115, VMP1, RET, OXT, KLF9, NPY1R, TMED4, MOXD1, RBP1, CHL1, PPP1CA, ANXA6, GUSB, PTPRQ, PARP10, RPL15, MRPL33, SPRR2F, EEF1AKMT4, SEC24D, ORAI1, SNAI1, RHBDF1, SLC39A13, PSMC4, LRRC17, P2RY11, RNH1, NAV2, DACT1, CTXN1, ASH1L, DNAAF9, HSPA2, ZNF397, WARS1, MAFF, ARHGAP33, DIO2, CYP26B1, MXRA8, ADARB1, ABCA5, NPHP1, PDE4DIP, NHP2, SAMD4B, KIF5B, SPOCK1, CFAP57, ADAM9, ZFTRAF1, PALMD, ATF3, RPS21, SMARCA1, LMX1A, PRR16, RPL36A, WDFY1, HSD17B14, RPL18, FAR2, CHCHD10, STK32B, SERPINA3, CCDC28B, LAMC1, AHNAK, UQCC5, TRAM1, SEMA3B, KIAA0040, SMOC1, DEPTOR, IL6ST, BCL7A, PHGDH, BCAT1, MMP16, SH2D4A, DHRS3, ELMO1, SDCBP, KIFC1, NDUFS4, MID1IP1, ABCG1, GFRA1, MARCHF2, PTGES, ENPP2, POLG2, ITGBL1, AP2M1, SIK2, TNS3, H6PD, ZFHX4, STX11, CREB5, ARHGAP29, KCNJ15, CUTC, MTERF2, LUZP2, TBC1D4, SFRP1, RAB6A, SLC43A2, IL18, AMPD3, PLEKHM3, RPS16, COL18A1, FAM184A, PREX1, HDAC7, DACT2, RHOQ, SLC52A2, TMTC1, LMOD1, TXNRD2, FAM162B, ALDH3A2, NT5C2, FAM161A, SERPINB9, GRN, GORAB, GREM1, TJP1, IGFBP4, ALDH1A1, CEP152, TPT1, ABHD2, ADAM10, RPS27, SASH1, RPS25, PFN1, CLEC2B, SLC25A33, RFLNB, CCND2, CDKN2A, EIF3F, RADX, PFDN5, MYO5B, SPRY1, SH3RF1, SIAH1, ACLY, MMP27, PTGFRN, ATP2B1, PDLIM5, IGF2BP2, H2AJ, VASH2, NR1H3, SNX24, PCOLCE, HOXB8, RPL18A, ITGB3, MKNK1, MFAP2, NGFR, AQP7, DKK1, FAM20C, SEPTIN8, EIF4A2, VPS13C, CWC22, GORASP2, MESD, RPL37, TUSC3, TIMP1, DHRS12, USP33, GOLGA6L4, TRHDE, GPC6, ZFYVE16, IGFBP5, PLEKHG1, HLA-DPA1, TNFRSF14, GSTM5, CKLF, EDIL3, GXYLT2, SIX2, GTF2I, RPL5, CD151, PANX1, MT1G, PTTG1, KLHL4, CKAP4, RPL8, MMP2, CLEC14A, LIMCH1, SERINC2, SENP2, PGP, STARD8, PSORS1C1, GALNT1, EIF3L, MSX1, FTH1, MRPS18A, FBLN2, RPL36, UBE2H, CHST12, DAG1, ANGPT1, PHKB, RPLP2, SHE, EZR, MTHFD2, CPXM2, LARP1B, EFHD2, GALNT16, KLHL26, NT5DC2, MFAP5, MARCHF5, DACT3, RPS20, PXDNL, WDFY3, TOB2, KIF21A, RNASET2, GIT1, SGCE, MOCS1, ID3, GLT8D1, DST, COLEC12, PLAT, TRAF4, WWC3, RPL19, ABCC9, TMEM233, IMPDH2, NCOR2, CD63, COPA, PLAAT4, YIF1B, NKX3-2, MGRN1, THBS1, VWA1, POLR1D, RUFY1, TONSL, SOCS3, KLF2, CMKLR1, VCAM1, IER3, FLT3LG, IQCK, TNFSF12, FEZ1, IDH3G, AHNAK2, MEF2C, SRPX, RPS19, GALNT15, RAC1, COX7A1, SGK1, CLTB, DNASE1L3, MYO1D, PIGT, RPL22, CLIC1, TUBA1A, ZNF423, SERPINA5, HSPB6, GALNT12, ARRDC3, FLNB, TOP1, AVPR1A, UBA52, GSDME, KLF3, HMGN2, MAGEH1, COL3A1, CAMK1D, SNCG, DTX4, SOX9, TMEM256, PGAM1, RPL27, SPAG16, PLK2, UBTD2, ARHGDIA, RPL14, EMCN, PPIB, TLR3, NACA, BEX5, HCFC1R1, IRS2, SRP14, P3H1, AFDN, SLK, DEFB1, MAP3K12, JUN, CFL2, GTF2B, OLFML2B, EMILIN1, PLXND1, EPHB3, CST3, REXO2, GAP43, ANTKMT, AKIRIN1, PLAC9, ADSS2, CAPS, VLDLR, GFPT2, SVEP1, ZFP36, TGFB1, UGCG, KCNB2, EEF1D, FMO1, REV3L, C1QTNF2, CYP1B1, NOTCH3, FNDC4, MGAT1, AK4, ACACB, DIPK1C, KCTD8, PLEC, MT1A, CILP, CCN1, CAPZA2, ARMCX6, ATP5PD, TMEM176A, APOE, MAPK10, FGL2, SLC9D1, IGFBP7, PRRX1, MIPOL1, ENO1, CDC42BPB, UAP1, TRPC4AP, CCNDBP1, SEC63, OBSL1, IRF8, ANAPC16, RAB30, RALA, AADAC, CFH, NOX4, GAL, CYSTM1, MAPK3, LZTS3, ITGA5, FXYD1, EPB41L3, C6, CDK14, MRPL13, MATN4, MPC2, NR3C1, SNTB2, RPL27A, FLRT2, AAMP, CA12, TPM4, GNAI1, NARS2, ZNF398, FGF9, FGF10, GPX8, FOSB, DERA, MAPK8IP3, KIAA0408, GPR176, HES4, SPRED1, FGFR1, MBIP, ATOSB, TGFBI, PTHLH, LAMP1, PDIA3, DLGAP4, COL4A2, CDO1, ARHGEF10, HEY2, PPM1M, ECRG4, BORCS7, TNXB, QRICH1, SENP6, KLHL23, CHST10, SERPINE1, CAND2, SDF4, CYTH1, TNKS2, PTGS2, GATM, CSF1, PPP2R2A, NTAN1, UBE2S, C7, FZD7, ARPC2, MGAT2, FAT4, CDKN1C, USP53, REL, STC2, RALGDS, GPD1, SERPINF1, RPS17, EID1, SAFB2, PPP5C, OGT, AHCTF1, HSDL2, COL15A1, ECHDC2, PRDM4, CYCS, TMEM176B, IL15RA, BDH2, JADE1, ANO6, YWHAQ, CDC42EP2, MINDY2, TAGLN, TMEM109, FAM78B, YIPF5, ARL4D, RPS18, IRS1, EEF2, NDRG2, HGF, HSD17B4, GPATCH2L, SYBU, SPRY2, PBX4, RCVRN, PGR, GNAI2, APP, SNX3, MYDGF, MARCKS, PSME1, SRGAP2C, ARF6, PRRG3, HMCN2, RPS12, LRRC4B, RPS29, FOXO1, SHISA6, AOX1, AADACL2, CIMAP1B, PDE7A, RAP1A, SIX3, ITIH5, CISH, CYRIB, HEG1, CRABP2, TPST1, TXNL4A, EIF1B, CD36, HAS1, P3H4, LBR, PCDH7, SERPINB2, FNDC1, LAMA3, DENND4C, PTGIR, NDFIP2, ACVR2A, NUDT11, SH3BGRL3, TENM1, PDIA5, PHLDA1, NLGN1, EGFLAM, PAM, CYTH3, SCPEP1, MAST4, LRIG3, HIC2, TIMMDC1, CHD9, ADAMTS3, BCL2, ADGRA2, IDI1, TPM3, GPC4, LIMD2, LPIN1, ARID5B, STX4, TMSB10, EIF3E, SQSTM1, SLC25A48, FAM162A, STMP1, NAMPT, PCOLCE2, EMILIN2, ACTN1, RPL26, RPL9, HSPB8, KLHL8, MARVELD1, FNDC5, PDIA4, C11orf58, ATP2B4, MMP14, DDX60L, EYA2, KDM6B, DTNA, ITM2A, RPL32, MYL12B, KCNMA1, ATN1, TMEM135, ANKRD36B, CLIP1, TNRC6C, RPS5, KCNAB1, STEAP1, MEAF6, DPP4, CYB5R2, LBHD2, RHOB, ANKRD36C, ANXA5, PTTG1IP, CDR2L, CHST3, MICOS10, GAREM1, RPL34, C12orf57, TMEM220, PLD3, ANAPC5, ATP8B2, LURAP1L, SORCS2, MME, PCMTD2, ALDOC, GPD1L, TLCD4, APOD, KLHDC8B, DTWD1, EEF2K, IL17RD, RARRES2, SERPINB8, GFPT1, FGFR2, TMT1A, PTP4A1, CCDC146, STXBP1, GSC, AQP3, PHF20, AKAP13, BBX, LDOC1, MX2, UBALD2, TANC2, DDX55, PHC2, CCT5, IGFBP6, FBXW7, MAP7D1, IGSF3, NINJ2, OGDH, ENPP4, FAM180A, FAM177A1, CCNY, DNAJC10, TIMP2, LRP1, TMEM170B, C19orf12, APLP2, HTRA3, RPS15, ALDH1A3, PRXL2C, VIM, NDUFS5, WASF3, CDA, TSPAN9, LMO4, EEA1, RDH10, SOCS1, LRRC4C, RPL24, GSE1, RNASEH2C, CEBPA, CRIP1, CERS4, OSGIN2, UTRN, AOPEP, CCNH, TMEM9B, TRAF5, BMPER, PTGER4, SERINC3, FBP1, IL17D, NUDT16L1, CPXM1, PHLPP1, RNF19A, RPL30, INO80C, C3, TMEM167A, CD99, SMPDL3A, DPYSL3, PTGS1, CDC42, RARA, ITGA1, EBPL, PHLDB2, INF2, AKAP7, ACTG1, ELN, SSR3, RPL10A, LHCGR, POU2AF2, COX17, TWIST2, DYNC2H1, CYFIP1, GAA, SEMA3A, RELN, CD248, MT2A, BDKRB2, ELOVL6, RPS14, NUPR1, JAK1, RBMS1, CRBN, GALNT10, SERPINB6, LHFPL2, NRN1, SEC23A, OGN, EMP2, CACNA1C, BICC1, MRPL27, C1orf198, GBGT1, RPS9, BASP1, HMGCLL1, SPTAN1, CALM1, CORO1C, TCF3, CLEC2L, ARF4, TUSC2, BAIAP2, CTSD, NPC1, TEPSIN, SCG5, THSD7A, KHDRBS1, VAT1, DAXX, MYOC, DNAJB4, HMGB1, STEAP4, WDR1, RPL13, PSD3, SSPN, RDH5, ANGPTL1, RPL39L, MDFIC, DDT, ARL6IP1, MRPL52, PGM5, PMEPA1, RNPEP, FAM107B, SLC1A5, POLRMT, VWC2, ZNF787, CPVL, ENPEP, YWHAB, PNRC1, HMGB2, UBR4, PRDX1, SPATA13, CAP1, SHMT1, CCDC167, PROSER2, TMEM255A, ITGAV, CDON, CFDP1, PER2, AIF1L, PMM2, RPS3A, ARF3, CDH11, TAF10, HMOX1, SULF1, NXN, NDRG1, BTG3, MAX, LNPK, FAS, MDK, B3GNT5, MDM4, MUC12, ZFAND5, SCAMP1, NSA2, BCL3, TMEM37, PKM, MAP4K3, NPDC1, MCL1, SEPTIN1, GLRX, RSL24D1, PARP1, SEMA6A, FADS2, MLLT3, CCDC186, PROCR, STAM2, STON2, RABGAP1L, HMGA1, EIF6, FIBIN, GPCPD1, RPL7, PAK3, CLMB, VAMP5, EEF1A1, CYP7B1, SLC40A1, PPARG, ACAA2, RRAS, PPIA, KLC1, MT1M, CXCL12, ADAMTS2, TTL, PFDN1, OSBPL9, GNPNAT1, CRIP2, GPNMB, PNISR, MFAP4, TGFBR1, INHBB, DUSP5, CDIPT, COL1A1, CCN3, EPB41L2, PDLIM3, SLC27A1, FLII, CMBL, PODN, AGA, CTSF, MSMO1, RPL39, RPS10, GGT5, BMP7, EPSTI1, SDC2, HUNK, SDC3, RPL38, TNNT3, TGFBR3, CDS1, TNFAIP1, TCF4, WSB1, ABCA10, BBS9, AMACR, LRP5, ACYP1, GAPDH, GDAP1, SUSD1, GUK1, SNX7, CEBPD, SPARCL1, PTS, AP3M1, KCNK15, DUSP1, SLC5A3, APCDD1, EIF4G2, IRX6, NFATC2, SLC25A18, NBN, CCDC152, SPHK1, CAPZA1, ADRB1, COL4A5, CXCL2, FURIN, CNOT3, RPS2, PMP22, TRAPPC1, CEBPB, FTL, DENND1A, MEIS2, QPCT, CD24, RPS13, MAN1A1, AEBP1, MMAB, RABIF, TXNIP, HSPA4L, CD47, IQGAP1, TMEM204, DNM1, EIF4EBP1, MIDN, COL5A1, UBA1, EPHX1, CPED1, SMARCD3, PTPRO, CD302, SMIM3, ACSL3, SMTN, DOCK4, B4GALT1, TDG, ADD3, CLIC3, CENPU, ASS1, TMOD1, RPS28, SUB1, MYC, ZC2HC1A, RPL37A, WFDC3, CDC42EP3, PLEKHM1, STOM, GCHFR, ELANE, IP6K2, WNT2B, BAG2, CDC6, TSC22D1, IFITM3, MAPDA, DYNLT1, LDHA, HAGH, ROM1, PCSK7, C14orf180, XBP1, GADD45G, MCF2L, CMTM8, NET1, SFXN3, REEP4, CYP3A5, FOS, RPS6, ATOSA, TNFRSF10D, OLFML1, SLC7A4, RILP, ELF4, APIP, ERAP2, MYO1E, BEX3, ATP5F1E, HEXA, ARAP1, DUT, WNT11, ACKR3, DIPK1A, AR, SMURF2, GLUL, HSD17B11, CD200, CLDN4, DUSP14, SERPINE2, S100A10, RBX1, VEGFD, BTG2, MYL6, DIO3
Column: mmc4.xlsx-S3-Unnamed_1

Genes (30): LDLR, CLSTN2, EGFLAM, SERPINE2, NLGN1, SFRP1, SERPINA5, ICAM1, FGFR2, ADCYAP1R1, ABCB11, HLA-DRB1, HSPA2, HLA-DRA, CD36, NGFR, LRFN5, VCAM1, GHR, LIFR, CNTFR, CRLF1, CD74, CLSTN3, TSPAN15, ITGA1, ITGA7, SLC1A3, LAG3, TNFRSF10D
Column: mmc5.xlsx-S4-Unnamed_1
Caption: pro-/anti-angiogenic clusters (Figures 2E and S2C; Table S3), a total of 30 surface-protein-encoding genes (**Table S4**)  Table S4. Differentially expressed genes encoding cell-surface protein between pro- and anti-angiogenic clusters (Pro > Anti), related to Figure 2

Genes (47): TNF, IL1A, PDGFD, CSF1, MMP1, PLG, PGF, VEGFA, VEGFC, IL4, VEGFD, MMP2, IL18, FGF2, PTN, SFRP2, CHGA, PDGFA, CCN2, TIMP1, CXCL12, IL11, VEGFB, ADM, TIMP2, EDN1, BMP6, MMP9, KITLG, ANG, PDGFB, HGF, CCL2, IL6, SFRP1, FGF7, IGF1, PDGFC, ANGPT1, TGFB1, MIF, TIMP3, BMP2, TMSB4X, AAMP, LIF, THBS1
Column: mmc3.xlsx-S2-Unnamed_1
Caption: from tissue stem cells.6 We updated the list with 38 well-known secreted pro-/anti-angiogenic factors33,34,35 (**Table S2**)  Table S2. Gene set of secreted pro-/anti-angiogenic factors used, related to Figures 1 and 2

Paper: PMC10772587 (part 2 of 2)
